Paper: PMC9556293
Gene lists read by software from the paper's tables and supplementary files (Rummagene). Names were converted to human gene symbols, whatever the organism studied; row order is not kept.

Column: fcvm-09-969096.nxml--Gene_name
Caption: after induction of osteogenic differentiation using specific forward and reverse primers for target genes (**Table 1**)  Primers used for quantitative polymerase chain reaction (qPCR)NOTCH1NOTCH2NOTCH3JAG1RUNX2HEY1GAPDHFURIN
Genes (8): FURIN, GAPDH, HEY1, JAG1, NOTCH1, NOTCH2, NOTCH3, RUNX2

Column: Table_1.XLSX-Dif_expr_filtered-Unnamed_1
Caption: 4C. Results of analysis of differential expression and proteomics data are represented in the **Supplementary File 2**  Protein expression data (PeaksX Pro output) and results of differential expression analysis  Click here for additional data file
Genes (107): A2M, AAMP, ACSL1, ACSS2, ADAMTS1, ADI1, ADIRF, ALDH6A1, AP3M1, APLP2, APOC3, ASAP2, ASMTL, ATP1B1, C4A, CAPS, CARMIL1, CCN1, CD81, CD99, CEMIP, COL1A1, DDX21, DHCR24, DPY19L1, EMG1, ENG, EPHX1, EXOC2, EXOC8, FABP3, FECH, FEN1, FYCO1, GGT5, GJA1, GNAQ, GPX1, GPX7, GTPBP1, GTPBP4, GYS1, H6PD, HACD2, HEXA, HEXB, HM13, HMOX1, HTRA1, IGF2R, ITGAV, ITGB5, ITIH2, ITIH3, ITM2B, JAGN1, JAK1, KPNA2, LRP10, LSM6, LTF, MAGED2, MAN2B2, MAOA, MCRIP1, MECP2, MGP, MMP14, MT2A, MTHFD1L, MXRA8, MYBBP1A, NAMPT, NEXN, NOP2, OGA, PC, PDP1, PDPR, PLAT, PPA2, PREP, PRRX1, PTPRA, PWP1, PYCR1, PYCR2, RAB8B, RAD50, RRM1, SAMHD1, SLC3A2, SLC44A1, SOD2, SPARC, SQSTM1, SUN2, SYNC, TECR, TLN2, TMED3, TMEM192, TMT1A, TOMM34, TXLNA, VPS13C, WDR82

Column: Table_1.XLSX-Crenigacestat-specific_proteins-Gene_symbol
Genes (123): ACOT8, ACSS3, ACVR1, AGPAT5, ANTXR1, AP1S2, APP, ARAF, ARHGAP10, ARMH3, ATAD1, ATG5, AUP1, B3GAT3, B4GALT1, BCS1L, BMP2K, BORCS6, BST2, CALCOCO1, CAPRIN2, CAV2, CHCHD1, CHD4, CLDN11, CLMP, COG6, CPS1, CSF1, CTBS, DCAF8, DDX27, DDX42, DEGS1, DERL2, DNAJA3, EEFSEC, ELOVL1, EMC4, EPM2AIP1, FAM234A, FNDC3A, FOXO1, FPGT, GADD45GIP1, GGPS1, GLA, GPRIN1, GSK3A, GSKIP, HDAC2, HFE, IPO8, LARP4, LSM14B, LTN1, LZTFL1, MACROD1, MIOS, MMAB, MMP2, MRPL22, MRPL40, MRPS12, MYO18A, NAV1, NCBP1, NFIB, NOP10, NTRK2, NUDT1, NUP35, NUP88, NUP98, ORMDL1, ORMDL2, OXSM, PDCD4, POLDIP3, PPP1R3D, PPP2R5A, PPP3R1, PPP6R2, PRKCI, PSMG3, QTRT1, RBM12, RBP1, RHBDF1, RNASET2, SEC11C, SIRPA, SLC2A13, SLC33A1, SMARCA4, SMG8, SNX7, SPATA20, SPG21, SPHK2, SRSF5, STX18, TBC1D24, TEX10, THUMPD3, TIMM23, TK2, TMEM70, TMLHE, TNFRSF12A, TNPO2, TOR1B, TRAPPC5, TRAPPC8, TRIM4, TSPAN6, TTC27, UBE3B, UNC119, UNC119B, USP24, VAMP4, YIF1B
